Paper: PMC11063905 (part 9 of 15)
Gene lists read by software from the paper's tables and supplementary files (Rummagene). Names were converted to human gene symbols, whatever the organism studied; row order is not kept.

Column: mmc2.xlsx-Table_S36-Her2
Genes (192): KCNC2, NTSR2, NPB, UTS2R, CAMK2A, NEK10, PLG, ROCK2, PPARG, MYBPC1, NTS, ACTN1, CSRP3, CSN1S1, HNF4A, KCNA4, PRL, ADRA1D, ITGA7, FGB, OXTR, SCGB1A1, TCAP, CYP4A11, HNF1A, TACR3, TNNT3, CCK, ADH1B, NPY2R, MC4R, RXRG, CPE, FGG, MYOD1, OPN4, FGA, FGF2, LEP, CYP2B6, TRH, PENK, CYP2A6, MYOC, UTS2B, TRIM63, SERPINA5, OXT, CYP3A43, TSHB, FN1, IGFBP1, TNNT1, PPBP, GALR1, APOB, MCHR2, PTH, PLA2G3, UGT2B15, GHRH, MYLK, SCTR, POMC, IAPP, HCRT, CCKBR, TAC1, NPY, VIM, NMUR1, MYL11, MYH2, MLNR, NEB, MYLK3, IL2, APOC3, TACR1, GCG, EDNRA, MYBPC2, SSTR1, MLN, OTC, ANKRD1, WNT1, CYP1A1, KNG1, DRD2, PROK2, CALCA, ADH4, QRFPR, ACTA1, ADORA1, ADIPOQ, NTRK3, CXCR2, CSN2, NR0B2, PTHLH, NR1I2, AVP, LIPE, ACTN2, PROKR1, APOA1, GHSR, TTR, MYL1, HTR4, GAST, CCL21, CSN3, CSNK2B, CHGA, SSTR4, CALM1, CRH, FOS, CAV3, TTN, GSTA3, TNNI2, WIF1, GRK5, LHCGR, NRAP, AGTR1, JUN, UGT2B28, ABCB11, ADH7, MYH7, HBB, MYOG, SST, HTR2C, NPY1R, DES, ALB, ELANE, PROK1, ADRB3, EDN3, GLP2R, HSD3B1, KLK3, NMUR2, MYF5, MYF6, ALDH3A1, FABP4, ADH1A, TAC3, MYL2, NOS1, CRP, IGF1, CHRM2, MYLK2, PDGFRA, EP300, MYPN, FGF23, CGA, LPL, CAMK2B, TRHR, FOXA2, PLCZ1, CYP3A4, LRP2, PPP1R3A, AGTR2, CYP1A2, IL6, UGT1A7, ADCYAP1R1, CARTPT, NPY5R, ADCY8, CKM, UGT2B7, FGFR2, UGT2B17, LBX1, UGT2B4, CYP7A1, SMPX, CALM3

Column: mmc2.xlsx-Table_S36-Luminal-A
Genes (191): CSNK2B, ADH7, NPY, NEB, CYP2B6, TCAP, APOC3, IGFBP1, SCGB1A1, CHRM2, NR0B2, PTGS2, FGF2, FABP1, HSD3B1, TAC1, GSTA3, WNT1, ACTA1, IGF1, WIF1, MYL3, ADH4, CGA, VIM, PAX3, PDGFRA, MYPN, OXTR, CAMK2A, TRIM63, MYLK, ADRB3, PLG, MYH7, MYL1, CAV3, CYP7A1, MYOC, TTN, LHCGR, OPRK1, IL2, MYBPC1, CXCR5, GAST, CSNK2A1, CYP2C9, NTRK3, NOS1, POMC, TTR, CYP2C19, AMPD1, PROK1, FGB, FABP4, UGT2B28, CRH, HCRT, CSRP3, CXCL5, FOS, SULT1E1, MEP1A, PRKAG3, PPARG, UGT1A7, RBP4, GSTA5, MYL2, HTR4, LIPE, TACR3, NRAP, MYOG, ABCB11, NMUR2, GRIA4, SCTR, CCL21, LEP, SST, PPP1R3A, PDYN, TNNT3, MYOD1, CYP1A2, CARTPT, ACTN2, QRFPR, PLCZ1, PROKR1, PMCH, APOB, NMUR1, CCK, ADH1B, MYLK2, NR1H4, NTSR1, AVPR1B, ACTN1, CYP3A43, HTR2C, EDN3, DES, PRKCA, MLN, MGST1, ALB, IL6, JUN, CSN1S1, PRKX, GCG, CXCR1, PSMD4, CXCR2, AVP, NPY5R, AKT1, TNNI1, GHSR, NPB, GRK5, CCKBR, FOXA2, NPY2R, RXFP2, TAC3, HSD3B2, MYH2, NTS, NTSR2, CALM1, MYLK3, CALCA, PENK, CYP2C18, FGG, TNNT1, UGT2B7, MEF2C, PTH, PRKACG, GLP2R, CSF2, HNF4A, MAOA, CSN2, SMPX, ANKRD1, PRL, CKM, CSN3, KCNA4, MYF5, MYBPC2, MYL11, LBX1, MAPK14, RXFP4, F2, ADIPOQ, ALDH3A1, EP300, PROK2, RXRG, MC4R, IAPP, GHRH, UGT2B17, UGT2A3, UGT1A10, MYF6, ADCY8, UGT2B4, GALR1, AGTR2, CYP1A1, KNG1, CYP3A4, MYBPC3, ADH1A, PPBP, LPL, PRKCG, FGA, ITGA7, KLK3

Column: mmc2.xlsx-Table_S36-Luminal-B
Genes (192): MYOG, JUN, GRK5, FGG, NR0B2, CCKBR, MYL3, CALM1, TRHR, PROK2, NEB, FGA, GHRH, NPY5R, HSD3B2, LBX1, ALDH3A1, GAST, UGT2B4, ANXA1, GALR1, MYL1, FCN2, TTN, SCGB1A1, AGTR2, NRAP, HSD3B1, CAMK2A, PLG, CMA1, NPB, GRIN2B, CRP, EDNRB, ADH1A, KHDRBS2, MYBPC1, PTH, MYLK2, MYOZ2, AMPD1, CYP2C19, GCG, BBOX1, UTS2R, SHH, ACTA1, PENK, CCR6, PRKAG3, PLA2G3, CXCL5, NOS1, HCRT, OXTR, PLCZ1, PRKCA, IAPP, ADRB1, PPP1R3A, BLK, IL2, LEP, CHRM2, KLK3, WIF1, OXT, KCNA4, DRD2, NMUR1, NPY, HNF4A, PROKR1, AVP, FOXA2, ADRB3, CALCA, CKM, PTHLH, TCAP, MYF6, CCL21, UGT1A7, CYP3A43, KNG1, DES, NPY2R, IGFBP1, TNNT3, MLN, RXFP2, MGST1, VIM, CSRP3, UGT2B28, CSN2, MYL2, CYP7A1, TTR, TRIM63, QRFPR, TMOD1, NMUR2, CRH, PPBP, GSTA3, MYPN, CSNK2B, CXCR2, NTSR2, NPFFR2, MYF5, IGF1, LIPF, CARTPT, TACR3, MYLK, LIPE, CAV3, AGTR1, MYOD1, CYP2C18, ADCY8, PPARG, NTRK3, CYP1A1, EDN1, LHCGR, CCK, MC4R, NTS, POMC, EGFR, UGT2B7, ALB, SULT1E1, GLP2R, TPM1, FGB, CXCR1, ADIPOQ, ADH1B, NTSR1, ITGA7, FGF2, ADH7, CSN1S1, IL6, TACR1, MYLK3, MYOC, FABP4, OPRK1, TAC1, WNT1, CXCR5, MYH2, PRKCG, TAC3, PROK1, PTGS2, CYP1A2, CYP3A4, MYL11, CSN3, WNT3A, PON1, ADCY2, APOB, ADH4, ACTN2, PRL, SST, UGT2B17, ANKRD1, ABCB11, SMPX, LPL, ACTN1, SCTR, PDGFRA, ACE2, MYH7, MYBPC2, FN1, HTR4, FOS, GRIA4, GHSR, EDN3, CYP2C9

Column: mmc2.xlsx-Table_S37-Basal
Genes (168): GABRQ, HAO1, CACNG5, TLX3, ACAN, NEK2, CT83, SLURP1, IFNA10, GNGT1, C7orf33, ULBP1, ACP7, MAGEA12, SACK1D, MYBL2, KIF18B, SPDYC, KIF1A, LHFPL5, ORM1, ATOH1, APOBEC3B, FGF21, IGF2BP3, GABBR2, ALPG, SERPINB4, NUF2, ACOD1, STRA8, AMTN, IQGAP3, ANLN, MOG, MMP13, PGLYRP3, VAX1, IL36RN, RLBP1, PCSK1N, HORMAD1, C11orf86, IFNA4, PRSS33, HOXC12, CASP14, LCE2A, TLX1, CCKBR, NKX2-3, RAX, MAGEA4, EN1, CLDN6, SPIB, LHX3, KCNK9, PROKR2, IFNB1, SPANXN3, HTR1D, H2AC12, CDKN2A, KRT34, COX7B2, FTHL17, TMEM270, NKX2-2, HELT, TEX55, KIF4A, SLC15A1, XAGE2, ESX1, KRT75, LHX2, COL10A1, HOXB13, IBSP, PSORS1C2, CSAG1, CFAP47, IL21, TRIM43, HAPLN1, MAGEB1, GABRA5, FADS6, FDCSP, SOX11, CHAT, COL11A1, PRAC1, COL9A1, LIN28B, AURKB, PRDM13, TCHHL1, KRTAP19-1, TRIML2, H2BC14, NKX2-5, CDCA2, GBX2, CXCL11, SLC1A6, ACTL8, SIX3, MELK, SBSN, OTX2, IGFL3, C1orf94, H3C12, C4orf51, CDC20, KRT38, PDX1, KCNJ4, TUBB3, CXCL10, IGSF23, DLX6, OTX1, TRIM15, H3C11, FABP6, H4C13, FSD1, CEP55, ARL14, SERPINB7, PGLYRP4, TMEM151A, IVL, CNIH2, NCAN, GABRA3, POU4F1, PRAME, PLPP4, IFNL1, CA9, A2ML1, PSAPL1, CCL7, H2BC17, UBE2C, NMU, DPYSL5, PDCL2, UNC93A, EPYC, VRTN, INA, DMRTA2, CST1, KIF14, ALX3, TPX2, ORM2, TEX15, FOXG1, MSLN, TRPM8, DLX5, S100P

Column: mmc2.xlsx-Table_S37-Her2
Genes (163): SP8, H2AC17, CNGA2, H2BC17, LHX2, C2CD4A, HOXB13, TCHHL1, PLPP4, RIIAD1, IVL, SSX1, S100P, DKK1, CCDC60, SYNGR4, CRISP3, TAS2R38, CRYBA2, PAX7, TEX19, CEACAM5, PDCL2, SOX2, IBSP, H2BC1, TBX10, CCR8, RTBDN, LHFPL5, COX7B2, MAGEA1, KRT3, CST4, MT4, LIN28A, KREMEN2, COMP, LBP, CLEC3A, H3C10, EFNA2, CXCL11, H2BC14, ANKRD34B, COL10A1, UPK1A, COL11A1, CST1, H2BC6, CXCL9, SLC30A8, CNTNAP2, CEACAM6, MAGEA12, PADI3, TUBB3, GAL3ST2, APOBEC1, HOXD12, IL21, ACTL8, DCAF4L2, CNIH2, PLAC1, CAMP, DEFB126, GNG13, HMX2, MAGEC1, CACNG5, GNGT1, GABRQ, H3C11, KRT75, ERBB2, ACOD1, H2AC16, TLX3, H3C12, MNX1, MAGEA4, OTOR, FAM9A, MMP13, GRM4, SLC12A1, AQP12B, ORM1, CALML5, NEU4, BPIFA2, FABP6, LRRC15, ISL2, ORM2, CASP14, ARL14, ONECUT2, S100A8, WFDC6, BRINP3, BPIFB6, NEK2, CDC6, CLDN25, CEACAM7, RAD21L1, KRTAP5-2, EPYC, SOX11, SOHLH1, TAS1R2, WT1, KRT20, HOXC11, F13B, PRAME, HOXC12, KIF4A, FTHL17, CHRNA4, PRAC1, TLX1, CCL11, PGK2, LRTM2, KIF1A, SLC24A2, SPDYC, PNMT, H4C13, NMU, NKX2-2, PVALB, ASIC5, NXPH1, GH2, GATA5, EPO, B4GALNT2, CACNA1B, ADGRF4, MAB21L4, GBX2, SYT13, IFNB1, DMRTC2, ANLN, CA9, GABRA3, H4C7, SPANXN3, CSAG1, S100A9, MAGEC2, H1-6, KRT2, IGFL3, SLURP1, DQX1, SLC5A8, CCL7

Column: mmc2.xlsx-Table_S37-Luminal-A
Genes (165): CDH7, MAGEC2, CAMP, FSCB, SBK2, ADAMTS20, HTR1A, NTNG1, TCL1B, ACTL8, HAGHL, LHFPL5, VSTM2A, CCL11, SPDYC, KLK4, GNG13, CAPSL, PLAC1, GATA4, CLEC3A, SYT5, FOXJ1, SPANXN3, MS4A15, NKAIN1, H1-6, CNGA2, SYT1, TMEM215, GNGT1, DQX1, SLC24A2, CILP2, GRM4, H3C4, H4C13, SCT, CIB3, COL11A1, CDC20B, TUBA3C, MATN3, S100P, PLPP4, PVALB, HCN2, LRTM2, F7, IL20, RIMS4, HOXB13, CST2, MISP, MAGEA1, KNCN, NKX2-2, BPIFB1, SYT13, MMP10, COMP, CYP21A2, PRAME, IGFALS, BMPR1B, TRPA1, ASCL1, CEACAM6, HTR1D, H2AP, LAMP5, KIF26B, LHX2, H2BC17, HAPLN1, HTR1E, SLC30A8, KISS1R, KRTAP5-2, H3C10, CIMIP1, NEK2, SLC5A8, SLC24A5, IGFL3, LCN1, KCNH1, CPB1, CLPSL1, CLDN25, PGK2, DMP1, HMX2, HOXC11, TMEM82, DYDC1, R3HDML, TMEM145, POTEC, SPAG6, SLC6A4, H2BC6, H4C4, H2AC17, GBX2, MMP13, CNTNAP2, H3C11, CBLN2, KRT37, ASIC5, FGF5, IFNB1, EPYC, EIF4E1B, IBSP, CSAG1, RFPL1, CST1, KCNH6, NELL1, WT1, CST5, TMEM270, PRLH, CHRNA6, PFN3, KREMEN2, MYT1, KLHL1, GAD1, INSYN2A, ARMC3, NELL2, CEACAM5, H2BC14, GJB2, APOBEC4, RTBDN, EMX1, DLX2, H2AC7, EPHA8, H3C12, GAL3ST2, HOXC12, NXPH1, GPR139, FAM25A, CGA, KCNJ3, CST9L, BNIP5, LRRC15, SPPL2C, INSM1, COL10A1, SPINK4, CST4, MS4A8, BPIFB6, CLEC5A, GATA5, PITX1, PLPPR5

Column: mmc2.xlsx-Table_S37-Luminal-B
Genes (157): H3C12, GPR139, KCNH6, GNG13, HOXB13, DQX1, TLX1, SYT5, CAPSL, KRTAP5-2, DEFB126, GATA5, RDM1, WT1, EIF4E1B, INSM1, SLC24A2, TAS2R38, TUBA3C, CSMD3, BPIFA2, IFNB1, ACTL8, LHX2, CGA, NEK2, ASIC5, CDC20B, BMPR1B, LRTM2, H1-6, GBX2, GPR26, LRFN2, SYNGR3, KCNH1, CDH7, SPANXN3, CST4, CNTNAP2, PDCL2, CCL11, FABP6, H2AP, CEACAM6, MS4A15, MYBL2, CHRNA6, GABRA3, CCNP, ONECUT2, H2BC17, COX7B2, H3C10, MS4A5, GNGT1, POTEC, TMEM270, PVALB, SPDYC, H3C11, IL20, APOBEC4, ADAM18, H2AC17, CASP14, COMP, HMX2, NKX2-2, GRM4, COL11A1, MAGEA12, H2BC14, ATP1A3, MAGEA1, CAMP, CALHM1, CNGA2, IBSP, CST5, COL10A1, FOXJ1, KIF4A, CLDN25, ACOD1, HTR1E, KISS1R, LCN1, CST2, GATA4, NPW, CEACAM5, FAM25A, SBK2, DYDC1, EPYC, TCL1B, LHFPL5, KCNJ3, ADAMTS20, NSG2, PRAME, SPINK4, NUF2, CLEC3A, TMEM82, TMEM145, IGFL3, CCR8, TRPA1, ASCL1, CHRNA9, NKAIN1, PLPP4, SYT13, CCDC185, CELF3, KREMEN2, MYT1, CBLN2, HCN2, NELL1, PGK2, MMP13, CRISP1, GAL3ST2, SOX2, RDH16, PLAC1, CIMIP1, HAPLN1, EMX1, IFNL1, CSAG1, CST1, CIB3, KIF18B, RTBDN, MAGEC2, PITX1, EPO, LIN28A, KIF14, PRLH, LRRC15, OTOR, HOXC12, TEX19, DMBX1, CCL7, S100P, MAGEB18, PRAC1, KRT37, RIMS4, SLC30A8, NELL2

Column: mmc2.xlsx-Table_S38-Basal
Genes (174): SPINK8, SMR3B, IGFBP1, CARTPT, RNF186, COX6A2, HPR, ABRA, HEPACAM, ATP1B4, ARHGAP36, SERTM1, LCN6, CLDN19, ADH4, BPIFB2, MYOZ2, GLYAT, SLC26A3, CCL16, CMTM5, LRRC31, CACNG6, TPSD1, GP2, SSTR1, CHRND, CSN3, DHRS7C, SPRR1A, TRIM63, SPMIP5, CSN1S1, XAGE3, CPA1, DPP10, ANGPTL7, PMP2, NTS, TRDN, PSG4, LHCGR, NXPH1, MYL1, FRMD1, DLK1, AKAIN1, BMP3, MUSTN1, ADH1B, NRAP, ARPP21, PLPPR1, C11orf87, SCGB2A2, ABCC12, SULT1C3, PPP1R3A, ASB11, HMGCS2, CA4, HS3ST4, CYP1A1, CMA1, DCD, SFTPA1, HSPB3, KLHL40, DEFB132, ANGPTL5, PPDPFL, C14orf39, CTXN3, ASB5, CACNG2, ASB15, MYH2, C6, SPRR1B, MYL2, GRM7, MYH7, PROKR1, CRISP3, TCEAL5, KRT222, CSRP3, SCGB1A1, LMOD2, HJV, GLRA3, CACNA1S, ANKRD30A, UGT2B11, LALBA, FGB, NEUROG2, PPBP, ADH1A, SPOCK3, CACNG1, CAV3, ADAMTS19, LDLRAD1, CLEC3A, MYPN, SLC7A3, SLC22A12, SRARP, DUSP29, VSTM2A, SST, CHRNA2, LEP, CSF3, SERPINA11, HSD3B1, NMRK2, ITLN1, OPRPN, GABRA2, XIRP2, SERPINA6, SCGN, PROK1, MS4A6E, ADH7, TFF1, ELANE, BEST3, CST9, FBXO40, TMEM252, ACSM2A, LRRC3B, UGT2B15, ADIPOQ, MYOC, PNLIPRP3, VGLL2, FCN2, KLK2, AADAC, NPY2R, MYL7, ABCB11, KCNC2, SMCO1, TRARG1, URAD, LACRT, CSN2, CIDEA, PIP, C14orf180, AADACL2, NT5C1A, LGI1, KLK3, MCCD1, TAC1, TECRL, MYOG, MRAP, ASB10, MYF6, IDI2, FGG, UGT2B28, PLCZ1, MYOD1, LRRC38, CHGA, C10orf71

Column: mmc2.xlsx-Table_S38-Her2
Genes (175): KLK11, LRRC38, ADAMTS19, ADH4, MUSTN1, ACSM2A, IDI2, TECRL, MYOG, TRDN, LEP, C4BPA, NEUROG2, SFTPA1, NPY2R, ABCA13, TCEAL5, BMP3, LALBA, MYOC, KLK8, TNMD, SLC22A12, IP6K3, TAC1, MYH2, KBTBD12, PROK1, MPPED1, ARHGAP36, ARPP21, CHCT1, ASB5, SLCO1A2, COX6A2, CCL16, SPHKAP, LACRT, DAPL1, RNF186, PLCZ1, CST9, XIRP2, KLHL40, LCN6, CSN1S1, CPA1, HPR, CSN3, LMX1A, AADAC, ADH7, OXGR1, MCCD1, LGI1, SMYD1, HJV, MRGPRX3, DCD, CHGA, POU3F3, PPBP, DPP10, SCGB3A2, CA6, CIMIP6, HSPB3, CARTPT, KRTDAP, DLK1, ADH1A, HS3ST4, CLDN19, SPOCK3, GRM7, ANGPTL8, MYOD1, CYP2A6, CSN2, PMP2, CSRP3, C14orf180, LRRC3B, KRT13, ABCB11, NRAP, SAA4, DSG1, CDH19, PPDPFL, SMPX, PPP1R27, IGFBP1, ASB11, SERPINA11, DUSP29, MYH7, VSTM2A, C10orf71, PPP1R3A, PSG4, WIF1, MYL1, ANTXRL, LHCGR, CA4, ASB15, ANGPTL7, ANGPTL5, SERTM1, PPP4R4, FGFBP1, ITPRID1, GDA, KCNJ16, SERPINA6, CCL24, AKAIN1, XAGE3, CHRND, GYS2, CXCL6, CACNA1S, LMOD2, SERPINB13, ELANE, SMR3B, HEPACAM, URAD, VGLL2, AADACL2, PAK5, OPRPN, DHRS7C, CIDEA, KCNA7, NTS, SPMIP5, CAV3, ADH1B, CYP1A1, KLK3, CLEC3A, MYF6, MS4A6E, SULT1C3, CACNG6, SCGB1A1, EDN3, DCX, TMEM252, KLK13, FRMD1, DEFB132, KCNC2, SMCO1, TRARG1, RHOXF1, SLC7A3, ASB10, GPR12, CSF3, MYL2, MRAP, MYL7, NMRK2, CMTM5, FBXO40, NPY5R, CLEC4G, CTXN3, ATP1B4, ABRA, PNLIPRP3, GLYAT

Column: mmc2.xlsx-Table_S38-Luminal-A
Genes (163): MUSTN1, FBXO40, LRRC3B, NRAP, MYPN, SMPX, SERPINB13, CAV3, CALCA, NT5C1A, OOEP, SMYD1, PLCZ1, LBX1, ARHGAP36, KRT4, CA6, PROKR1, DPP10, MYH7, SST, HEPACAM, C1QL2, KLHL40, ACSM2A, ATP1B4, SCGB3A2, GLRA3, LACRT, UGT2B7, KCNA7, MYOC, LGI1, FGFBP1, SLC22A12, UGT2B28, IL22RA2, ASB10, MOG, HSD3B1, HS3ST4, NTS, CSF3, KCNC2, CSN2, PPBP, CACNA1S, DCD, CHRNA2, CSRP3, ADH1A, CSN3, SPRR1A, CARTPT, CHRND, MYF6, LEP, TRDN, FABP7, C14orf180, CACNG6, CCL24, BMP3, UGT2B11, PMP2, MYL1, MYH2, ASB5, ASB15, LMOD2, HJV, CLEC4G, RNF186, LRRC38, CLEC3A, C11orf87, MYL7, GYS2, DUSP29, COX6A2, CACNG2, ASB11, KRT13, HSPB3, IDI2, SPRR1B, FGB, CHCT1, PAQR9, PGPEP1L, SERTM1, ANTXRL, ITPRID1, YIPF7, LALBA, LHCGR, ADH4, ITLN1, OSTN, GDA, MYL2, CTXN3, CPA1, XAGE3, CXCL6, SCEL, PSG4, RGR, MCCD1, SCGB1A1, TSPAN19, S100A12, MYOD1, SMCO1, CYP1A1, SAA4, OLAH, WIF1, ABCB11, VSTM2A, MS4A6E, OPRPN, SLCO1A2, NPY2R, KLK3, PPDPFL, PPP1R27, GPR12, TECRL, AADACL2, DLK1, DHRS7C, PROK2, ABRA, FGF8, ADH7, TBC1D26, HPR, MYOG, VGLL2, UPK1B, CSN1S1, SMR3B, LY6D, PROK1, C10orf71, URAD, NMRK2, EDN3, SFTPA1, XIRP2, GLYAT, ARPP21, AKAIN1, SULT1C3, PNLIPRP3, NEUROG2, AADAC, PPP1R3A, CA4, IGFBP1, SLC36A2, FGG

Column: mmc2.xlsx-Table_S38-Luminal-B
Genes (159): LY6D, CACNG6, CTXN3, GRIN2B, URAD, LGI1, BMP3, MYL2, ADH1A, ANTXRL, CSN1S1, SERTM1, CSN3, C1QL2, KLK7, ASB11, CLDN19, FGB, LACRT, ACSM2A, AADACL2, AMPD1, SFTPA1, SLC22A12, LEP, CSRP3, ITLN1, MYOC, UGT2B28, ITPRID1, KLK8, HPR, RNF186, LCN6, ABCB11, MRAP, CYP1A1, ADH1B, C10orf71, C4BPA, DACT2, VGLL2, HS3ST4, VGLL1, MUC15, DHRS7C, SCEL, PPBP, XIRP2, MYL1, PPDPFL, KLK11, MYH2, IDI2, PAK5, COX6A2, LRRC38, RNASE7, KRT4, FGFBP1, NPY2R, MYF6, CHRND, MUSTN1, KLK6, EDN3, SMR3B, NPY5R, DLK1, FGG, CA4, SERPINB13, GYS2, KLK13, CXCL6, NRAP, SCGN, SAA4, MYPN, ADH4, SMCO1, FABP7, TAC1, FDCSP, PENK, HJV, HSPB3, FBXO40, CSN2, TECRL, C14orf180, NMRK2, CLEC4G, CHCT1, SCGB1A1, OPRPN, KRT6A, PNLIPRP3, CACNA1S, GPR12, SMYD1, CARTPT, PROK1, DCX, ABRA, MYL7, NEUROG2, PMP2, KCNJ16, CPA1, DPP10, PI3, KLK3, ATP1B4, CMTM5, CA6, MRGPRX3, CAV3, CIDEA, SPRR1A, ADIPOQ, SULT1C3, LALBA, ASB5, IGFBP1, PLCZ1, CCL24, LHCGR, UGT2B11, TRARG1, SMPX, KLK5, XAGE3, SCGB3A2, DCD, OLFM4, GLYAT, ARPP21, LMOD2, AADAC, CSF3, PLPPR1, MYOD1, LRRC3B, ANGPTL7, SLCO1A2, MYH7, WIF1, C10orf90, UGT2B7, KLHL40, NTS, PPP1R3A, KRT13, ARHGAP36, KCNC2, MS4A6E, TRDN, HEPACAM

Column: mmc2.xlsx-Table_S40-Basal
Genes (605): MYD88, CHST1, LCK, RRM2, MYL4, RPL18A, SUZ12, CLK1, DLG1, MYBPC1, GATA5, ADCY2, GIT1, TRA2A, VCAN, GNA15, PCSK1, NEK2, CCL25, PRSS1, BMP2, NMUR2, UHRF1, ADAMTS4, BRCA1, APP, IGSF1, TGFBI, MYOD1, OLIG1, MYB, ACAT2, SMC3, LIG1, CDK5R1, ACVR2B, OGDHL, CCR7, MAP2K6, TGM2, SOX9, GNG3, ABL1, EIF4G1, SMPX, ROS1, PRKCG, E2F8, PPM1B, MAGEA4, LIPF, CALM1, ESRRA, CCL11, KIF2C, IL1B, NKX2-1, BCAN, MCM10, CAMK2A, PAX7, CLSPN, FBN2, ZNF718, GABRG2, CDT1, PRP4K, CALCOCO2, RXFP3, MYBPC2, COL4A4, GNAQ, HOXB13, KISS1R, RDH14, STAR, GRB7, CR2, CCR5, PAK1, WNK4, E2F1, AMPD1, CAMP, GPRIN2, FYN, SELE, MELK, LBP, PYY, CXCL11, LHCGR, TH, HSPB3, COL9A1, DES, PRKACA, PRTN3, CHGA, SFN, CXCL9, NCAPG, CPNE7, AKT3, DDR1, MMP7, HNF4A, ISG15, MYH7, IGSF21, KIF23, CDK6, RAD21, FES, POM121, CCNB2, NUAK1, APOC3, P4HB, RELA, INSM1, HMGCS2, PLA2G2A, CDCA2, UGT2B7, NR2E1, TTR, GNG13, CCKBR, BGN, ACTN3, CDK7, TAC3, MAPK10, CCL7, VASP, COL1A2, TNNI2, EGFR, KCNK9, NRBP1, SRF, MAPK8IP2, FGL1, PIM2, E2F6, GLB1, TRH, PRKCZ, GAST, C6, SLC25A1, ASCL1, PTK2, KNG1, PTN, SDC2, E2F4, MEF2A, CDC5L, EIF4G2, ANKRD2, CTCF, GATA3, S100A1, SST, HTR2C, BMPR1B, KHDRBS2, PIM3, SULT1E1, CDK1, CDH15, TLX1, S100A2, MMP9, FBP2, KIF14, EPHA8, CETP, KRT31, IL2RA, PSKH1, SRA1, ARIH2, FOSL1, TNFSF11, WT1, KISS1, SERPINE1, S100A9, EXO1, HSD3B2, COL2A1, TPM1, DVL3, CDC20, MYLK, EPB41, TUBB3, PRKCE, CASP14, PAH, GSK3B, ACTB, GATA6, S100P, CCR2, CAPN1, CAMK2G, KRT19, APOA1, PPP2CA, HOXD13, PPP4C, CTSE, PRAME, TFF1, LHX2, PMF1, EWSR1, SCGB1A1, DLX2, RXRB, MYBL2, YWHAB, COL4A3, LTBP1, JUN, KRT8, TG, CCL17, MYL2, GTF2F1, VIM, CLDN3, HSD17B2, CYP19A1, MTTP, GATA2, PLAUR, BIRC3, CYP17A1, IGF1R, GNG4, TAT, LBX1, MAG, INS-IGF2, CEL, TP53, CSNK1G1, CREBBP, CTSK, NCOA2, NTS, DDAH2, NKX2-5, NKX2-2, FGA, DSP, PRMT8, NEB, DTL, NFYB, CNTNAP2, CEP55, MMP10, MAGEA9, CSN2, MB, PIK3R3, CCR8, CSNK2A1, CDH1, AREG, IFITM1, F13A1, CLDN7, GTF2H1, UBQLN1, OPRM1, HLCS, PLG, EEF1G, SERPINB2, MUC1, GABRA5, MAFK, PAK4, ACVR1, CXCR5, PTGS2, DKK1, MYL11, CA9, LUM, SERPINB4, CALML5, SOX10, AURKB, CSN3, CCR1, FOXG1, PIK3CA, GOT1, PIK3C3, SP1, ITGAV, IL11, SERPIND1, FGFR4, CCK, FOXA1, ACTA1, MYO18B, LCT, NDEL1, CLDN1, TNNT1, RAMP1, CALCA, SPDEF, DCN, RPS6KB1, MAGEA6, TALDO1, COL18A1, PNOC, TTBK2, CCR3, GTF2B, MYOZ1, SPI1, KRT6A, SDC1, MAGEA11, ITPKA, HAPLN1, APLP1, PLCG1, TLE1, RPS5, MAPK3, MAPK1, GSTP1, GNAI3, IRS4, CCNB1, GRB2, PTPN6, TMOD1, LHX9, SLC26A9, TOP2A, PBK, PPARA, COL1A1, BUB1, NOG, IGF2BP1, EDN1, TRHR, MDK, MYH2, ENTPD8, MYPN, ALB, RET, CIAO1, OPRD1, NR5A1, STAT6, COL4A2, SERPINB3, USP25, UBD, QRFPR, MACF1, PLCB3, LCN2, MAGEA3, CDK4, LALBA, BLK, CEACAM5, UBE2C, CYP1A2, TCL1A, PLCG2, MYL1, MAGEB2, AGR2, WDR74, CCL19, FPR2, CDC6, GSTA1, IQGAP3, TTK, SMAD2, IL6, PTTG1, STAT1, NPY, CD44, F2RL2, GLDC, PRKAA2, DMP1, OCLN, NELL1, CXCL8, KRT17, CDK5R2, KRT15, EZH2, COL4A1, SERPINF2, EIF3I, NOTUM, PPP2R2C, CXCL13, CLDN6, MAPK9, COMP, ACAN, CCDC85B, CSRP3, COL10A1, FN1, KIF4A, CXCR3, HMMR, F2R, ETS1, IMMT, RPL3L, CDCA8, CXCL10, MAGEA12, TRPA1, CTCFL, GABBR2, COL17A1, NPW, HLA-A, WTAP, PDCD11, GATA4, NTSR2, HDAC1, CDK5, CACNA1S, PAX5, HSF1, MMP3, DDC, ACE2, LRRC15, PLA2G4E, MAX, PQBP1, FGF23, HCLS1, ALDH7A1, SHH, TJP1, STAT3, ANXA5, CDH10, NPBWR2, GNA12, COL11A1, S100A8, FGG, REST, DPYSL5, PRKCA, UBC, SERPINB13, NGF, TTN, MYC, MYLK2, TNNI1, GRM4, IL1A, PRKG1, CTNNB1, TPX2, RAD51, GAD1, DLGAP5, JUND, ANKRD1, CRP, CDC45, FGB, MMP13, AHSG, NUSAP1, TCF4, CKM, YWHAQ, PPP1CC, FOXA2, TBX20, CDC25C, DLX5, IAPP, TNF, MYF6, MMP2, CHD3, CGA, DDOST, CCNA2, NDC80, TM4SF1, NEK10, CYP24A1, E2F7, ERCC6L, KRT18, NFKBIA, IL20, CAMKK1, SLC16A6, F2, PITX1, CAMK2D, SERPINC1, PLCB4, S100A7, EP300, COL27A1, PLEKHF1, PKP3, KIF20A, CTSG, SETDB1, NPR2, ATN1, LRP2, OPRK1, NEK6, POMC, ACTN2, KRT1, IVL, GDNF, NUF2, FOS, JAK2, MGST2, TRAF3, SYT5, PMCH, PRL, APCS, F5, RORB, CCL20, NR2C2, PTGER3, CRCT1, ZFHX3, GNAI2, FIBCD1, MTNR1A, MKI67, FGR, TK1, ACTN1, CEBPB, CNTN2, CNGA2, ANLN, POT1, HTR3A, PSMC5, SMARCC2, KRT14, GRK5, HSPA5, CSNK1D, CXCL5, BMP7, CSNK2B, CCL21, CTNNA1, NCAN, BIRC5, COL12A1, CDH2, PTH, PPP2R1B, TYK2, NMU, KRT5, MAD2L1, HDAC2, ECT2, POU3F2

Column: mmc2.xlsx-Table_S40-Her2
Genes (410): HSD3B1, MAX, CCR1, GDF9, BARX1, CTSG, PMCH, TPM1, TNFSF11, FPR2, MYO18B, GRM4, FOSL1, PSMC5, ACTL6B, POMC, CYP1A1, ACTA1, TP53, RPS6KA2, CREBBP, PCSK1, UGT2B28, ILK, GABARAP, NDC80, DISC1, DDC, ADH7, UBE2I, DLX2, VIL1, NKX2-5, SELL, IL6, CDCA5, E2F1, VCAN, SMARCB1, LIG1, CHD3, OLIG1, CCL20, NDEL1, CP, MYBPC1, NEB, PLA2G2A, TK1, SIX3, CAPN1, CCL19, NCOR1, DTL, PDPK1, S100A7, CXCR1, IL2RA, AHSG, SETDB1, STAT6, KISS1R, MYL2, CALM1, NEFL, HSPA5, BRCA1, CCL11, CYP2C19, TRIM63, CCR3, CCR5, CYP2B6, SRF, F13A1, TNNT1, ACTB, PRKACA, CALM2, PRSS1, CAMK2D, SPI1, TRH, SOX9, CEACAM5, CDH15, OSM, ATXN1, TOP2A, NR5A1, ZYX, CXCL9, CTNNB1, HDAC1, MYBL2, MYD88, CDK5R2, TFF1, MMP3, NUF2, TNNI1, CDC6, ASCL1, FIBCD1, CDC20, CPLX2, CYP19A1, SERPINE1, NMU, CTSB, XPA, ACTN1, FGB, BIRC5, COL2A1, HSD17B6, LUZP1, EPO, TIMP1, KCNQ2, SDC1, PAX7, MMP2, CSNK1D, PRKG1, MAPK3, CLDN6, CDK5, CCR8, VIM, MYOD1, UBE2C, MAGEA12, EZH2, RUNX2, MYLK2, CAMKK1, DLG4, IRF9, CXCL8, UGT1A7, PRKCZ, SMAD2, TPX2, KCNJ6, TUBB3, GNG4, TAT, DLX1, PDCD11, GAD1, HAPLN1, PRKDC, PAX5, SULT1E1, NPW, CRH, ISG15, FOXA2, ENTPD8, CNTN2, KIF18A, CD44, HDAC2, MED1, MMP10, MAGEA3, KHDRBS1, NFKBIA, MYBPC2, EXO1, SOX2, BCAN, PDX1, PIK3CA, PAX2, GNAI2, CA9, DLX5, ACTN2, CDK1, AURKB, CEP55, AMBP, PBK, TTK, AKR1B10, NFKB1, COL11A1, TLX1, GATA4, EWSR1, RELA, RAC1, KREMEN2, KIF4A, NEK2, APOA1, FGL1, NR0B1, COL1A1, SERPINA1, COMP, BIRC3, IL20, AKT1, SIX1, PLG, BGN, GSTA3, TNF, PLCB3, MYPN, CASP14, TCF4, S100P, MKI67, DVL3, TRAF6, PTGER3, RRM2, PRAME, CCL7, KNG1, PGC, HTT, MYT1, SP1, FN1, CCNB1, CTSK, OPRD1, RAD21, COL16A1, CTBP2, MMP9, BMPR1B, COL18A1, REST, PITX1, SCT, LACRT, CXCL13, FBN2, SPP1, CCNA2, TTN, CXCR5, CTCF, BTK, PRKAB1, GNAT3, KISS1, ORM1, CRYBA2, UGT2B10, FGR, CNTNAP2, CAMK2B, TYRP1, DLG1, IGSF21, LBP, NID1, COL5A1, MAFK, COL1A2, UGT1A6, GNG3, TCL1A, COMT, PLAU, TRAF3, MAPK10, CSRP3, S100Z, WT1, F2, MAGEA4, TTR, FOXA1, CACNA1S, CHEK1, IL12B, ITGAM, UBC, NCAN, PIK3R2, APOH, CAMP, BUB1, INS-IGF2, CAMK2A, CDK2, UNC119, KRT20, RGS7, IL1B, CCDC85B, TRPA1, TGFBR1, PTPRN, EEF1A2, FBLN2, NEK6, SELE, JUN, TCAP, MAPK1, PNMT, EEF1G, PLCG1, HMGXB4, SUZ12, IGF2BP1, COL4A6, PTPRC, MAGEA6, GDNF, STAT1, NOG, MAPK8, EEF1A1, PRKCA, COL12A1, CHRM4, SIN3A, MYC, FBP2, TBX20, JUND, S100A8, E2F4, GCG, SYT5, KIF20A, ACAN, GHRH, ATF4, NT5C1A, SHH, NCOA2, MELK, RNF216, CXCL5, CYP1A2, GNG13, RAMP1, TNNI2, HP, TLE1, MYOZ2, CDCA2, DCN, FXR2, HLA-A, IAPP, GATA2, NR3C1, FGA, MMP13, CDH2, CXCL10, SP5, E2F8, TGM2, STAT3, GATA5, CNBP, TGFBI, LTF, HJURP, NKX2-2, DLGAP5, ITPKA, KIF1A, LHX2, CTSE, CCL18, ANKRD1, CXCL11, HPD, NRAP, ZNF274, DPYSL5, CCR7, TLN1, F2R, HSD3B2, MYL11, CCNE1, PTK2, PRL, COL10A1, PPP1CC, MYOG, CIAO1, PFKFB3, NTSR1, HOXB13, EP300, COL4A1, FGG, NR2C2, CALML5, IMMT, SPIB, HTR3A, TP73, S100A9
